Source: Rummagene, which extracts columns of genes from supplementary tables. Genes are given as human symbols even where the study used another organism, and not in the table's order.

Genes (5): ATP5PF, F2, F3, F5, F7
Column: molecules-27-04755.nxml--Formulations
Caption: appropriate particle size (100–200 nm), narrow polydispersity index (PDI), and high zeta potential value. **Table 4**  Physicochemical and chemical properties of the FE-loaded EuNP eye drop formulations(mOsm/kg)F1F2F3F4F5F6F7

Paper: PMC9370055
